Paper: PMC7589418
Source: Rummagene, which extracts columns of genes from supplementary tables. Genes are given as human symbols even where the study used another organism, and not in the table's order.

Column: HEP-72-965-s003.docx-0-Gene
Caption: Fibroblasts, NK_or_T, Cytotoxic, B_derived, Myeloid, Lymphoid, T_adaptive, and Monocyte_derived (MCP‐counter package v0.1)26 (Supporting Table **S1**)  Click here for additional data file
Genes (35): BACH2 BCL11B CAMK4 CARD11 CD2 CD247 CD27 CD28 CD3D CD3G CD5 CD6 CD7 CD96 CLEC2D FLT3LG ICOS LCK LTA MAL NCOR2 PARP15 PCED1B PRKCQ PTPRCAP PVRIG SEPTIN1 SH2D1A SIRPG THEMIS TIGIT TNFRSF25 TRAT1 ZAP70 ZNF831

Column: HEP-72-965-s003.docx-1-MGC40069
Caption: Fibroblasts, NK_or_T, Cytotoxic, B_derived, Myeloid, Lymphoid, T_adaptive, and Monocyte_derived (MCP‐counter package v0.1)26 (Supporting Table **S1**)  Click here for additional data file
Genes (25): ABCB4 BANK1 CD79A CD8A CKAP2 CPNE5 EBF1 EOMES FCRL1 FCRL3 FCRL5 FCRLA FGFBP2 GNLY IGH IGK IGLL5 KLRC1 KLRC3 KLRC4 KLRC4-KLRK1 KLRD1 MS4A1 PAX5 STAP1

Column: HEP-72-965-s003.docx-2-DTX1
Caption: Fibroblasts, NK_or_T, Cytotoxic, B_derived, Myeloid, Lymphoid, T_adaptive, and Monocyte_derived (MCP‐counter package v0.1)26 (Supporting Table **S1**)  Click here for additional data file
Genes (30): ATP6V1B2 CD14 CD19 CD22 CD300LF CD79B CLEC12A CLEC4D CLEC7A CR2 CSF3R FCGR2A FCRL2 FGL2 HSPA6 KLHL14 MPP1 NLRC4 OSCAR PLEKHO2 RALGPS2 S100A9 SERPINA1 SIRPB1 SIRPB2 SLC31A2 SNX22 TNFAIP2 TYMP VPREB3

Column: HEP-72-965-s003.docx-3-TLR2
Caption: Fibroblasts, NK_or_T, Cytotoxic, B_derived, Myeloid, Lymphoid, T_adaptive, and Monocyte_derived (MCP‐counter package v0.1)26 (Supporting Table **S1**)  Click here for additional data file
Genes (40): ADGRE2 AIF1 AQP9 ARAP1 ASAH1 C5AR1 CCR1 CLEC4A CLEC4E CLEC5A FCAR FCGR1A FPR1 FPR2 HCAR3 HCK HK3 IGSF6 IL1RN IRAK3 ITGAX LILRA1 LILRA2 LILRA3 LILRB2 LILRB3 LST1 NCF2 NPL P2RY13 PILRA PTAFR SAT1 SIGLEC5 SIGLEC9 SLC11A1 SPI1 TBXAS1 TLR8 TREM1

Column: HEP-72-965-s003.docx-4-CXCL16
Caption: Fibroblasts, NK_or_T, Cytotoxic, B_derived, Myeloid, Lymphoid, T_adaptive, and Monocyte_derived (MCP‐counter package v0.1)26 (Supporting Table **S1**)  Click here for additional data file
Genes (41): ACTA2 ADAP2 C1S CD300C CEMIP COL1A1 COL1A2 COL3A1 DCN FBLN1 FBLN5 FGF7 FPR3 GLUL GPR84 ITGBL1 KYNU LRRN4CL LUM MCEMP1 MTSS2 MXD1 MYL9 MYLK NFAM1 NLRP12 PCOLCE PDGFRA PDGFRB PLA2G7 PLXNA3 PRAM1 PRR16 PSG11 RASSF4 SLC43A2 SRGAP1 TAGLN TFEC THBS2 TIMP3

Column: HEP-72-965-s003.docx-5-IGFBP5
Caption: Fibroblasts, NK_or_T, Cytotoxic, B_derived, Myeloid, Lymphoid, T_adaptive, and Monocyte_derived (MCP‐counter package v0.1)26 (Supporting Table **S1**)  Click here for additional data file
Genes (41): ADAMTS2 ANGPTL2 C1R CCN4 CDH11 CNN1 COL16A1 COL6A1 COL6A2 CREB3L1 DDR2 EFEMP2 ELN FAP FGF2 FZD7 GREM1 HSPB6 HSPB7 IGFBP3 LOX LOXL1 LPAR1 MFAP4 MFGE8 MXRA8 OLFML3 PAMR1 PARVA PPP1R3C PSG3 PSG5 PSG6 PSG9 RAB3B SGCD STC2 SVEP1 THY1 TNFRSF11B ZCCHC24

Column: HEP-72-965-s003.docx-6-CD248
Caption: Fibroblasts, NK_or_T, Cytotoxic, B_derived, Myeloid, Lymphoid, T_adaptive, and Monocyte_derived (MCP‐counter package v0.1)26 (Supporting Table **S1**)  Click here for additional data file
Genes (39): ADAMTS1 ALPK2 ANTXR1 APCDD1L BACE1 CCDC80 CLMP CNTN3 COL12A1 COPZ2 DSEL EVC FBN1 FIBIN GLT8D2 GREM2 IL12A ITGA11 KRTAP1-5 MASP1 MRC2 MRGPRF MXRA7 NFIX PAPPA PCDH18 PLAC9 PODN PRKG1 PRRX2 RGMB SCARF2 SH2D4A SYDE1 SYNC SYNPO2 TMEM119 VASN VGLL3

Column: HEP-72-965-s003.docx-7-IL18
Caption: Fibroblasts, NK_or_T, Cytotoxic, B_derived, Myeloid, Lymphoid, T_adaptive, and Monocyte_derived (MCP‐counter package v0.1)26 (Supporting Table **S1**)  Click here for additional data file
Genes (42): ADORA2A BTLA C1QB C1R C1S C3 C3AR1 C5AR1 C7 CD27 CD274 CD276 CD28 CD40 CD70 CD80 CD86 CFD CTLA4 CXCL12 CXCR4 HAVCR2 ICOS ICOSLG IDO1 IL1A IL1B IL2RB IL6 KIR3DL1 LAG3 PDCD1 PDCD1LG2 PTGS2 TNF TNFRSF14 TNFRSF18 TNFRSF4 TNFRSF9 TNFSF9 VSIR VTCN1

Column: HEP-72-965-s003.docx-8-CFH
Caption: Fibroblasts, NK_or_T, Cytotoxic, B_derived, Myeloid, Lymphoid, T_adaptive, and Monocyte_derived (MCP‐counter package v0.1)26 (Supporting Table **S1**)  Click here for additional data file
Genes (42): B2M CCL2 CCR7 CD163 CD27 CD274 CD44 CD70 CD80 CFI CTLA4 CXCL10 CXCL12 CXCL13 CXCL16 CXCL9 DPP4 FOXP3 HAVCR2 HLA-A HLA-B HLA-C HLA-E HLA-F HLA-G IFNG IL15 IL32 LAG3 LGALS1 LILRA3 PDCD1 PDCD1LG2 PDGFC SELL TGFB1 TGFB3 TICAM1 TLR3 TNFRSF18 VEGFB VEGFC

Column: HEP-72-965-s003.docx-9-ELN
Caption: Fibroblasts, NK_or_T, Cytotoxic, B_derived, Myeloid, Lymphoid, T_adaptive, and Monocyte_derived (MCP‐counter package v0.1)26 (Supporting Table **S1**)  Click here for additional data file
Genes (36): C1S CCL3 CCL4 CFP COL12A1 COL3A1 COL6A2 COL6A3 CXCL1 DAB2 DCN EEF1G EGR1 ENO1 FCN3 FPR1 GMFG GP2 GSG1 HLA-F JKAMP LAPTM5 MARCO MS4A7 NFKBIA PPDPF RGS1 RNASET2 RNF149 S100A8 S100A9 SLC25A6 SLC2A3 SRSF5 TENM2 TWIST2

Column: HEP-72-965-s003.docx-10-G3BP2
Caption: Fibroblasts, NK_or_T, Cytotoxic, B_derived, Myeloid, Lymphoid, T_adaptive, and Monocyte_derived (MCP‐counter package v0.1)26 (Supporting Table **S1**)  Click here for additional data file
Genes (38): ACTN1 CKAP4 COL6A2 FST GNG12 GREM1 HIF1A HLA-C HMGA1 HSP90B1 IGFBP5 IGFBP6 IL6 ITGB5 KPNA2 LITAF MMP1 MMP3 MYH9 P4HB PKM PRDX6 PRKCH PSMD1 PTX3 QSOX1 RGMB RPL10A RPL35 RPS17 RPSA RRAS TFPI2 TGFB1I1 TIMP3 TNFRSF11B TPD52L2 VCAM1

Column: HEP-72-965-s003.docx-11-COX6C
Caption: Fibroblasts, NK_or_T, Cytotoxic, B_derived, Myeloid, Lymphoid, T_adaptive, and Monocyte_derived (MCP‐counter package v0.1)26 (Supporting Table **S1**)  Click here for additional data file
Genes (6): CHPF COL1A1 PCSK7 RCN3 RPN2 TPM1

Column: HEP-72-965-s003.docx-12-Gene
Caption: Fibroblasts, NK_or_T, Cytotoxic, B_derived, Myeloid, Lymphoid, T_adaptive, and Monocyte_derived (MCP‐counter package v0.1)26 (Supporting Table **S1**)  Click here for additional data file
Genes (54): B2M C1QB C1R C1S C3 C3AR1 C5AR1 C7 CCL2 CCR7 CD163 CD27 CD274 CD44 CD70 CD80 CFD CFH CFI CTLA4 CXCL10 CXCL12 CXCL13 CXCL16 CXCL9 DPP4 ELN FOXP3 HAVCR2 HLA-A HLA-B HLA-C HLA-E HLA-F HLA-G IFNG IL15 IL32 LAG3 LGALS1 LILRA3 PDCD1 PDCD1LG2 PDGFC SELL TENM2 TGFB1 TGFB3 TICAM1 TLR3 TNFRSF18 TWIST2 VEGFB VEGFC
